Paper: PMC8831100
Source: Rummagene, which extracts columns of genes from supplementary tables. Genes are given as human symbols even where the study used another organism, and not in the table's order.

Column: mmc1.docx-2-Target
Genes (13): B3GAT1, CCR6, CCR7, CD19, CD38, CD4, CD8A, CXCR3, ENTPD1, IL7R, ITGAE, NCAM1, PTPRC

Column: mmc1.docx-3-Target
Genes (14): CCR2, CCR5, CD14, CD19, CD27, CD274, CD38, CEACAM8, CX3CR1, FCGR1A, FUT4, MME, NCAM1, SELL
